Paper: PMC4506435
Source: Rummagene, which extracts columns of genes from supplementary tables. Genes are given as human symbols even where the study used another organism, and not in the table's order.

Column: 13018_2015_Article_236.pdf-2-MAFB
Genes (20): APOE COL21A1 COMP EIF4A1 GOLGA8A IFI16 INHBA IQGAP1 MMP13 OLFML2B PGK1 PLPP3 PTGFR PWP1 RGCC RUNX2 SELENOP STC1 STMN2 WSB1
